Paper: PMC7131892 (part 30 of 222)
Gene lists read by software from the paper's tables and supplementary files (Rummagene). Names were converted to human gene symbols, whatever the organism studied; row order is not kept.

Column: NIHMS1554664-supplement-Sup_DataSet_5.xlsx-GO_MDD-Unnamed_252
Caption: top of the list by performing an incremental enrichment analysis (Methods, see Supplementary Data 4–**5**)  Supplementary Data 5 Gene ontologies of brain disorder risk genes based on cMAGMA
Genes (9): CAMK1D, FBXL7, HTR1B, MDH2, NUDT7, PLPP7, SPHK1, TOB1, TRIM22

Column: NIHMS1554664-supplement-Sup_DataSet_5.xlsx-GO_MDD-Unnamed_253
Caption: top of the list by performing an incremental enrichment analysis (Methods, see Supplementary Data 4–**5**)  Supplementary Data 5 Gene ontologies of brain disorder risk genes based on cMAGMA
Genes (9): ADHFE1, CDK4, EIF4A3, FOXC2, KLHL25, LMNA, NCOR1, TBC1D14, TRIM52

Column: NIHMS1554664-supplement-Sup_DataSet_5.xlsx-GO_MDD-Unnamed_254
Caption: top of the list by performing an incremental enrichment analysis (Methods, see Supplementary Data 4–**5**)  Supplementary Data 5 Gene ontologies of brain disorder risk genes based on cMAGMA
Genes (9): BTBD9, GPR4, MDM2, MRPS28, NAPEPLD, NT5C3B, PCNA, TOB1, TRAIP

Column: NIHMS1554664-supplement-Sup_DataSet_5.xlsx-GO_MDD-Unnamed_255
Caption: top of the list by performing an incremental enrichment analysis (Methods, see Supplementary Data 4–**5**)  Supplementary Data 5 Gene ontologies of brain disorder risk genes based on cMAGMA
Genes (9): AGT, BTBD6, CASP9, EIF4A3, GATA2, KASH5, LACTB2, PFKL, PRKD1

Column: NIHMS1554664-supplement-Sup_DataSet_5.xlsx-GO_MDD-Unnamed_256
Caption: top of the list by performing an incremental enrichment analysis (Methods, see Supplementary Data 4–**5**)  Supplementary Data 5 Gene ontologies of brain disorder risk genes based on cMAGMA
Genes (9): AK3, CCNB1, CDH5, KLHL33, NT5C3B, NXF1, RNASEL, RPS11, STING1

Column: NIHMS1554664-supplement-Sup_DataSet_5.xlsx-GO_MDD-Unnamed_257
Caption: top of the list by performing an incremental enrichment analysis (Methods, see Supplementary Data 4–**5**)  Supplementary Data 5 Gene ontologies of brain disorder risk genes based on cMAGMA
Genes (9): AUH, CIB1, CXCR2, PFKL, PRKN, PTPN22, RBM15, RPL13A, TBC1D4

Column: NIHMS1554664-supplement-Sup_DataSet_5.xlsx-GO_MDD-Unnamed_258
Caption: top of the list by performing an incremental enrichment analysis (Methods, see Supplementary Data 4–**5**)  Supplementary Data 5 Gene ontologies of brain disorder risk genes based on cMAGMA
Genes (9): CIB2, FAF1, GABRB1, LRP4, MRRF, RPL11, RPS11, UBE2L3, UTS2R

Column: NIHMS1554664-supplement-Sup_DataSet_5.xlsx-GO_MDD-Unnamed_259
Caption: top of the list by performing an incremental enrichment analysis (Methods, see Supplementary Data 4–**5**)  Supplementary Data 5 Gene ontologies of brain disorder risk genes based on cMAGMA
Genes (9): ADGRB1, EIF5A2, GH2, KLHDC8B, PDSS1, RNF138, ROR1, RPL13A, SERBP1

Column: NIHMS1554664-supplement-Sup_DataSet_5.xlsx-GO_MDD-Unnamed_260
Caption: top of the list by performing an incremental enrichment analysis (Methods, see Supplementary Data 4–**5**)  Supplementary Data 5 Gene ontologies of brain disorder risk genes based on cMAGMA
Genes (9): CCIN, CSH1, ELP2, GLUD1, PRKD1, PTCH1, RPL11, RPS8, WDFY3

Column: NIHMS1554664-supplement-Sup_DataSet_5.xlsx-GO_MDD-Unnamed_261
Caption: top of the list by performing an incremental enrichment analysis (Methods, see Supplementary Data 4–**5**)  Supplementary Data 5 Gene ontologies of brain disorder risk genes based on cMAGMA
Genes (9): APC, ARNT, BRIP1, KLHL32, MTG1, PRICKLE2, SERBP1, TNFRSF4, WT1

Column: NIHMS1554664-supplement-Sup_DataSet_5.xlsx-GO_MDD-Unnamed_262
Caption: top of the list by performing an incremental enrichment analysis (Methods, see Supplementary Data 4–**5**)  Supplementary Data 5 Gene ontologies of brain disorder risk genes based on cMAGMA
Genes (9): CHP1, CIB1, EPRS1, GLYAT, KBTBD12, MAP3K7, PKLR, RPS8, SENP2

Column: NIHMS1554664-supplement-Sup_DataSet_5.xlsx-GO_MDD-Unnamed_263
Caption: top of the list by performing an incremental enrichment analysis (Methods, see Supplementary Data 4–**5**)  Supplementary Data 5 Gene ontologies of brain disorder risk genes based on cMAGMA
Genes (9): AGAP2, ARNT, DCUN1D3, DNAJB14, HGS, KLF4, RPS27A, RPS3, USP7

Column: NIHMS1554664-supplement-Sup_DataSet_5.xlsx-GO_MDD-Unnamed_264
Caption: top of the list by performing an incremental enrichment analysis (Methods, see Supplementary Data 4–**5**)  Supplementary Data 5 Gene ontologies of brain disorder risk genes based on cMAGMA
Genes (9): FANCA, MICAL1, MRPL49, PKLR, POLR2D, SHISA5, SLC2A8, SP1, VHLL

Column: NIHMS1554664-supplement-Sup_DataSet_5.xlsx-GO_MDD-Unnamed_265
Caption: top of the list by performing an incremental enrichment analysis (Methods, see Supplementary Data 4–**5**)  Supplementary Data 5 Gene ontologies of brain disorder risk genes based on cMAGMA
Genes (9): APEH, BORA, COMMD6, DIS3L2, DLAT, RNF222, RPS27A, THBS2, TLR4

Column: NIHMS1554664-supplement-Sup_DataSet_5.xlsx-GO_MDD-Unnamed_266
Caption: top of the list by performing an incremental enrichment analysis (Methods, see Supplementary Data 4–**5**)  Supplementary Data 5 Gene ontologies of brain disorder risk genes based on cMAGMA
Genes (9): DENND4C, ME3, MPHOSPH8, POLR2D, RELN, RNF123, RPL32, SEMA4A, SPRY2

Column: NIHMS1554664-supplement-Sup_DataSet_5.xlsx-GO_MDD-Unnamed_267
Caption: top of the list by performing an incremental enrichment analysis (Methods, see Supplementary Data 4–**5**)  Supplementary Data 5 Gene ontologies of brain disorder risk genes based on cMAGMA
Genes (9): ALDH1L1, ANAPC7, CPEB2, DIS3L2, IL1RAP, MAD2L1, NUBPL, SPDYE1, TCF4

Column: NIHMS1554664-supplement-Sup_DataSet_5.xlsx-GO_MDD-Unnamed_268
Caption: top of the list by performing an incremental enrichment analysis (Methods, see Supplementary Data 4–**5**)  Supplementary Data 5 Gene ontologies of brain disorder risk genes based on cMAGMA
Genes (9): ACAD8, HDAC2, KLHL27, METTL14, MGARP, NF1, RAC1, RNF180, RPL32

Column: NIHMS1554664-supplement-Sup_DataSet_5.xlsx-GO_MDD-Unnamed_269
Caption: top of the list by performing an incremental enrichment analysis (Methods, see Supplementary Data 4–**5**)  Supplementary Data 5 Gene ontologies of brain disorder risk genes based on cMAGMA
Genes (9): ALDH1L1, C5AR1, FDX1, MIB2, MMAA, NAF1, SRSF1, SUN3, ZNF431

Column: NIHMS1554664-supplement-Sup_DataSet_5.xlsx-GO_MDD-Unnamed_270
Caption: top of the list by performing an incremental enrichment analysis (Methods, see Supplementary Data 4–**5**)  Supplementary Data 5 Gene ontologies of brain disorder risk genes based on cMAGMA
Genes (9): ADCY3, ANXA4, DLL1, GUF1, METTL14, RPS3A, SUN1, TBR1, TOPORS

Column: NIHMS1554664-supplement-Sup_DataSet_5.xlsx-GO_MDD-Unnamed_271
Caption: top of the list by performing an incremental enrichment analysis (Methods, see Supplementary Data 4–**5**)  Supplementary Data 5 Gene ontologies of brain disorder risk genes based on cMAGMA
Genes (9): ATP5F1A, GATA4, GPER1, KLHL14, LHCGR, MAP3K3, NAF1, PELI1, RPL37

Column: NIHMS1554664-supplement-Sup_DataSet_5.xlsx-GO_MDD-Unnamed_272
Caption: top of the list by performing an incremental enrichment analysis (Methods, see Supplementary Data 4–**5**)  Supplementary Data 5 Gene ontologies of brain disorder risk genes based on cMAGMA
Genes (9): ACTR2, CDK9, INTS1, PDK1, PNRC1, RPS3A, SYNJ2BP, WWP2, ZNF675

Column: NIHMS1554664-supplement-Sup_DataSet_5.xlsx-GO_MDD-Unnamed_273
Caption: top of the list by performing an incremental enrichment analysis (Methods, see Supplementary Data 4–**5**)  Supplementary Data 5 Gene ontologies of brain disorder risk genes based on cMAGMA
Genes (9): DAB2IP, EMP2, IRAK4, KLHL9, MSTN, MYORG, NADK2, PNLDC1, RPL37

Column: NIHMS1554664-supplement-Sup_DataSet_5.xlsx-GO_MDD-Unnamed_274
Caption: top of the list by performing an incremental enrichment analysis (Methods, see Supplementary Data 4–**5**)  Supplementary Data 5 Gene ontologies of brain disorder risk genes based on cMAGMA
Genes (9): BHMT, DCAF12, DDRGK1, HCN4, KLHDC2, SDHAF4, STXBP1, TNFSF12, VIP

Column: NIHMS1554664-supplement-Sup_DataSet_5.xlsx-GO_MDD-Unnamed_275
Caption: top of the list by performing an incremental enrichment analysis (Methods, see Supplementary Data 4–**5**)  Supplementary Data 5 Gene ontologies of brain disorder risk genes based on cMAGMA
Genes (9): AQP1, CARD11, CDK5RAP2, DZIP3, HNRNPD, MRPL39, PNRC1, RPL7, TAF3

Column: NIHMS1554664-supplement-Sup_DataSet_5.xlsx-GO_MDD-Unnamed_276
Caption: top of the list by performing an incremental enrichment analysis (Methods, see Supplementary Data 4–**5**)  Supplementary Data 5 Gene ontologies of brain disorder risk genes based on cMAGMA
Genes (9): ACSS1, CASP6, DPYS, ECSCR, NELL1, PNLDC1, STX17, WWP2, ZYG11A

Column: NIHMS1554664-supplement-Sup_DataSet_5.xlsx-GO_MDD-Unnamed_277
Caption: top of the list by performing an incremental enrichment analysis (Methods, see Supplementary Data 4–**5**)  Supplementary Data 5 Gene ontologies of brain disorder risk genes based on cMAGMA
Genes (8): IGF1R, NDEL1, NTRK1, OXA1L, PDCD6, RPS6, TATDN1, VIP

Column: NIHMS1554664-supplement-Sup_DataSet_5.xlsx-GO_MDD-Unnamed_278
Caption: top of the list by performing an incremental enrichment analysis (Methods, see Supplementary Data 4–**5**)  Supplementary Data 5 Gene ontologies of brain disorder risk genes based on cMAGMA
Genes (8): ARRB1, BTBD18, CDKN2A, FANK1, PDPK1, RPL7, SUPV3L1, TMEM170A

Column: NIHMS1554664-supplement-Sup_DataSet_5.xlsx-GO_MDD-Unnamed_279
Caption: top of the list by performing an incremental enrichment analysis (Methods, see Supplementary Data 4–**5**)  Supplementary Data 5 Gene ontologies of brain disorder risk genes based on cMAGMA
Genes (8): ADAM10, CARD16, DCTN5, DPYS, KBTBD13, MALSU1, RPL7A, TP53

Column: NIHMS1554664-supplement-Sup_DataSet_5.xlsx-GO_MDD-Unnamed_280
Caption: top of the list by performing an incremental enrichment analysis (Methods, see Supplementary Data 4–**5**)  Supplementary Data 5 Gene ontologies of brain disorder risk genes based on cMAGMA
Genes (8): ASB14, KIF11, NEMP1, RPTOR, RPUSD3, SCGB1A1, TATDN1, TRIM13

Column: NIHMS1554664-supplement-Sup_DataSet_5.xlsx-GO_MDD-Unnamed_281
Caption: top of the list by performing an incremental enrichment analysis (Methods, see Supplementary Data 4–**5**)  Supplementary Data 5 Gene ontologies of brain disorder risk genes based on cMAGMA
Genes (8): CACNA1A, CDKN2A, CHUK, CIRSR, CNOT12, KLHL41, MRPL17, STAT6

Column: NIHMS1554664-supplement-Sup_DataSet_5.xlsx-GO_MDD-Unnamed_282
Caption: top of the list by performing an incremental enrichment analysis (Methods, see Supplementary Data 4–**5**)  Supplementary Data 5 Gene ontologies of brain disorder risk genes based on cMAGMA
Genes (8): COL6A1, ITGAV, NDUFS2, PHB2, RPL7A, RPS3, TERB2, UBE2V1

Column: NIHMS1554664-supplement-Sup_DataSet_5.xlsx-GO_MDD-Unnamed_283
Caption: top of the list by performing an incremental enrichment analysis (Methods, see Supplementary Data 4–**5**)  Supplementary Data 5 Gene ontologies of brain disorder risk genes based on cMAGMA
Genes (8): ATM, CCAR2, MAPK8IP3, PDCD6, SCGB1A1, SUN5, TRPM2, UBA52

Column: NIHMS1554664-supplement-Sup_DataSet_5.xlsx-GO_MDD-Unnamed_284
Caption: top of the list by performing an incremental enrichment analysis (Methods, see Supplementary Data 4–**5**)  Supplementary Data 5 Gene ontologies of brain disorder risk genes based on cMAGMA
Genes (7): APP, CNOT12, MRPL10, NFAM1, SIDT2, TDG, TEPSIN

Column: NIHMS1554664-supplement-Sup_DataSet_5.xlsx-GO_MDD-Unnamed_285
Caption: top of the list by performing an incremental enrichment analysis (Methods, see Supplementary Data 4–**5**)  Supplementary Data 5 Gene ontologies of brain disorder risk genes based on cMAGMA
Genes (8): ACVRL1, AKT1, ALDH4A1, FAU, GAN, RPS3, RRM1, TLR9

Column: NIHMS1554664-supplement-Sup_DataSet_5.xlsx-GO_MDD-Unnamed_286
Caption: top of the list by performing an incremental enrichment analysis (Methods, see Supplementary Data 4–**5**)  Supplementary Data 5 Gene ontologies of brain disorder risk genes based on cMAGMA
Genes (8): ALDOA, ATM, CAPN10, FBXO17, MAP3K12, THEM4, TMC8, UBE2V1

Column: NIHMS1554664-supplement-Sup_DataSet_5.xlsx-GO_MDD-Unnamed_287
Caption: top of the list by performing an incremental enrichment analysis (Methods, see Supplementary Data 4–**5**)  Supplementary Data 5 Gene ontologies of brain disorder risk genes based on cMAGMA
Genes (7): FLAD1, MAJIN, SIDT2, TIRAP, TRIM34, WARS1, WDTC1

Column: NIHMS1554664-supplement-Sup_DataSet_5.xlsx-GO_MDD-Unnamed_288
Caption: top of the list by performing an incremental enrichment analysis (Methods, see Supplementary Data 4–**5**)  Supplementary Data 5 Gene ontologies of brain disorder risk genes based on cMAGMA
Genes (6): DDX19A, FAU, HNMT, IQGAP1, PRKACB, SHC1

Column: NIHMS1554664-supplement-Sup_DataSet_5.xlsx-GO_MDD-Unnamed_289
Caption: top of the list by performing an incremental enrichment analysis (Methods, see Supplementary Data 4–**5**)  Supplementary Data 5 Gene ontologies of brain disorder risk genes based on cMAGMA
Genes (6): ALDOA, BDH1, PARN, RAB13, SNUPN, UBC

Column: NIHMS1554664-supplement-Sup_DataSet_5.xlsx-GO_MDD-Unnamed_290
Caption: top of the list by performing an incremental enrichment analysis (Methods, see Supplementary Data 4–**5**)  Supplementary Data 5 Gene ontologies of brain disorder risk genes based on cMAGMA
Genes (6): FDXR, MARVELD3, NOCT, PKLR, RGPD8, TIRAP

Column: NIHMS1554664-supplement-Sup_DataSet_5.xlsx-GO_MDD-Unnamed_291
Caption: top of the list by performing an incremental enrichment analysis (Methods, see Supplementary Data 4–**5**)  Supplementary Data 5 Gene ontologies of brain disorder risk genes based on cMAGMA
Genes (6): DCP1B, HCN3, HNMT, NAGS, PDPK1, TOR1AIP2

Column: NIHMS1554664-supplement-Sup_DataSet_5.xlsx-GO_MDD-Unnamed_292
Caption: top of the list by performing an incremental enrichment analysis (Methods, see Supplementary Data 4–**5**)  Supplementary Data 5 Gene ontologies of brain disorder risk genes based on cMAGMA
Genes (6): ACTA1, ALLC, KSR1, PARS2, SMAD1, UBC

Column: NIHMS1554664-supplement-Sup_DataSet_5.xlsx-GO_MDD-Unnamed_293
Caption: top of the list by performing an incremental enrichment analysis (Methods, see Supplementary Data 4–**5**)  Supplementary Data 5 Gene ontologies of brain disorder risk genes based on cMAGMA
Genes (6): AK4, ATP6V1C2, NOCT, SLC30A1, TOM1L1, UPF2

Column: NIHMS1554664-supplement-Sup_DataSet_5.xlsx-GO_MDD-Unnamed_294
Caption: top of the list by performing an incremental enrichment analysis (Methods, see Supplementary Data 4–**5**)  Supplementary Data 5 Gene ontologies of brain disorder risk genes based on cMAGMA
Genes (6): ACP6, AGTR1, DCP1B, INSR, NBAS, TOB1

Column: NIHMS1554664-supplement-Sup_DataSet_5.xlsx-GO_MDD-Unnamed_295
Caption: top of the list by performing an incremental enrichment analysis (Methods, see Supplementary Data 4–**5**)  Supplementary Data 5 Gene ontologies of brain disorder risk genes based on cMAGMA
Genes (6): ALLC, BCL2L1, SKAP1, SLIT2, TDO2, TFB2M

Column: NIHMS1554664-supplement-Sup_DataSet_5.xlsx-GO_MDD-Unnamed_296
Caption: top of the list by performing an incremental enrichment analysis (Methods, see Supplementary Data 4–**5**)  Supplementary Data 5 Gene ontologies of brain disorder risk genes based on cMAGMA
Genes (6): AHSG, BOLL, CLTC, MRPL55, PLRG1, UPF2

Column: NIHMS1554664-supplement-Sup_DataSet_5.xlsx-GO_MDD-Unnamed_297
Caption: top of the list by performing an incremental enrichment analysis (Methods, see Supplementary Data 4–**5**)  Supplementary Data 5 Gene ontologies of brain disorder risk genes based on cMAGMA
Genes (6): GATA6, MAIP1, NBAS, SNCA, SPATA46, ZFP36L2

Column: NIHMS1554664-supplement-Sup_DataSet_5.xlsx-GO_MDD-Unnamed_298
Caption: top of the list by performing an incremental enrichment analysis (Methods, see Supplementary Data 4–**5**)  Supplementary Data 5 Gene ontologies of brain disorder risk genes based on cMAGMA
Genes (6): ARRB2, CCNA2, NXNL1, PAN3, PDHA2, TDO2

Column: NIHMS1554664-supplement-Sup_DataSet_5.xlsx-GO_MDD-Unnamed_299
Caption: top of the list by performing an incremental enrichment analysis (Methods, see Supplementary Data 4–**5**)  Supplementary Data 5 Gene ontologies of brain disorder risk genes based on cMAGMA
Genes (6): BCL2, BOLL, MRPS18C, PDGFC, PFKM, TP53

Column: NIHMS1554664-supplement-Sup_DataSet_5.xlsx-GO_MDD-Unnamed_300
Caption: top of the list by performing an incremental enrichment analysis (Methods, see Supplementary Data 4–**5**)  Supplementary Data 5 Gene ontologies of brain disorder risk genes based on cMAGMA
Genes (6): ARHGDIA, NAXE, PELO, PRNP, SRD5A1, ZFP36L2

Column: NIHMS1554664-supplement-Sup_DataSet_5.xlsx-GO_MDD-Unnamed_301
Caption: top of the list by performing an incremental enrichment analysis (Methods, see Supplementary Data 4–**5**)  Supplementary Data 5 Gene ontologies of brain disorder risk genes based on cMAGMA
Genes (6): CARHSP1, CERS6, PAN3, PIK3R1, RPTOR, SUCLG1

Column: NIHMS1554664-supplement-Sup_DataSet_5.xlsx-GO_MDD-Unnamed_302
Caption: top of the list by performing an incremental enrichment analysis (Methods, see Supplementary Data 4–**5**)  Supplementary Data 5 Gene ontologies of brain disorder risk genes based on cMAGMA
Genes (6): ACMSD, ALG14, CRHBP, MAPK4, PFKM, PPM1K

Column: NIHMS1554664-supplement-Sup_DataSet_5.xlsx-GO_MDD-Unnamed_303
Caption: top of the list by performing an incremental enrichment analysis (Methods, see Supplementary Data 4–**5**)  Supplementary Data 5 Gene ontologies of brain disorder risk genes based on cMAGMA
Genes (6): DHCR7, GABRB2, GRB7, HNRNPU, MTHFD2L, PELO

Column: NIHMS1554664-supplement-Sup_DataSet_5.xlsx-GO_MDD-Unnamed_304
Caption: top of the list by performing an incremental enrichment analysis (Methods, see Supplementary Data 4–**5**)  Supplementary Data 5 Gene ontologies of brain disorder risk genes based on cMAGMA
Genes (6): CARHSP1, MRGPRF, NMNAT3, PHIP, PRKCA, SIK1

Column: NIHMS1554664-supplement-Sup_DataSet_5.xlsx-GO_MDD-Unnamed_305
Caption: top of the list by performing an incremental enrichment analysis (Methods, see Supplementary Data 4–**5**)  Supplementary Data 5 Gene ontologies of brain disorder risk genes based on cMAGMA
Genes (6): ACMSD, CBLC, EGFR, ENPP3, ETNPPL, TNKS

Column: NIHMS1554664-supplement-Sup_DataSet_5.xlsx-GO_MDD-Unnamed_306
Caption: top of the list by performing an incremental enrichment analysis (Methods, see Supplementary Data 4–**5**)  Supplementary Data 5 Gene ontologies of brain disorder risk genes based on cMAGMA
Genes (6): ABCE1, ACP4, HNRNPU, IGFBP1, NEIL2, SCAI

Column: NIHMS1554664-supplement-Sup_DataSet_5.xlsx-GO_MDD-Unnamed_307
Caption: top of the list by performing an incremental enrichment analysis (Methods, see Supplementary Data 4–**5**)  Supplementary Data 5 Gene ontologies of brain disorder risk genes based on cMAGMA
Genes (6): AGFG1, ATP6V1B2, BCL10, GRPEL2, PRKCA, SLFN13

Column: NIHMS1554664-supplement-Sup_DataSet_5.xlsx-GO_MDD-Unnamed_308
Caption: top of the list by performing an incremental enrichment analysis (Methods, see Supplementary Data 4–**5**)  Supplementary Data 5 Gene ontologies of brain disorder risk genes based on cMAGMA
Genes (6): DPY19L1, ENPP3, LARP1, PRIMPOL, STAR, STRIP1

Column: NIHMS1554664-supplement-Sup_DataSet_5.xlsx-GO_MDD-Unnamed_309
Caption: top of the list by performing an incremental enrichment analysis (Methods, see Supplementary Data 4–**5**)  Supplementary Data 5 Gene ontologies of brain disorder risk genes based on cMAGMA
Genes (6): ATP1B1, CNOT8, CRH, GFM2, LEMD3, NEIL2

Column: NIHMS1554664-supplement-Sup_DataSet_5.xlsx-GO_MDD-Unnamed_310
Caption: top of the list by performing an incremental enrichment analysis (Methods, see Supplementary Data 4–**5**)  Supplementary Data 5 Gene ontologies of brain disorder risk genes based on cMAGMA
Genes (6): AKIRIN1, ATP6V0D2, DUSP10, RPL30, SLFN13, TERT

Column: NIHMS1554664-supplement-Sup_DataSet_5.xlsx-GO_MDD-Unnamed_311
Caption: top of the list by performing an incremental enrichment analysis (Methods, see Supplementary Data 4–**5**)  Supplementary Data 5 Gene ontologies of brain disorder risk genes based on cMAGMA
Genes (6): JTB, LARP1, NTRK2, PDSS2, SLC29A2, SUPV3L1

Column: NIHMS1554664-supplement-Sup_DataSet_5.xlsx-GO_MDD-Unnamed_312
Caption: top of the list by performing an incremental enrichment analysis (Methods, see Supplementary Data 4–**5**)  Supplementary Data 5 Gene ontologies of brain disorder risk genes based on cMAGMA
Genes (6): CNOT8, FASTK, HKDC1, NLRP6, RAB13, ZEB1

Column: NIHMS1554664-supplement-Sup_DataSet_5.xlsx-GO_MDD-Unnamed_313
Caption: top of the list by performing an incremental enrichment analysis (Methods, see Supplementary Data 4–**5**)  Supplementary Data 5 Gene ontologies of brain disorder risk genes based on cMAGMA
Genes (6): ALDH7A1, BANF1, EIF4EBP2, HK1, OSR1, RPL30

Column: NIHMS1554664-supplement-Sup_DataSet_5.xlsx-GO_MDD-Unnamed_314
Caption: top of the list by performing an incremental enrichment analysis (Methods, see Supplementary Data 4–**5**)  Supplementary Data 5 Gene ontologies of brain disorder risk genes based on cMAGMA
Genes (6): CALM2, CTDNEP1, PDP1, SESN3, SUPV3L1, TATDN2

Column: NIHMS1554664-supplement-Sup_DataSet_5.xlsx-GO_MDD-Unnamed_315
Caption: top of the list by performing an incremental enrichment analysis (Methods, see Supplementary Data 4–**5**)  Supplementary Data 5 Gene ontologies of brain disorder risk genes based on cMAGMA
Genes (6): BNIP3, HKDC1, NUDT2, PAK1, TPRKB, XDH

Column: NIHMS1554664-supplement-Sup_DataSet_5.xlsx-GO_MDD-Unnamed_316
Caption: top of the list by performing an incremental enrichment analysis (Methods, see Supplementary Data 4–**5**)  Supplementary Data 5 Gene ontologies of brain disorder risk genes based on cMAGMA
Genes (6): ANK2, CNOT11, FXN, HK1, LAMTOR1, SYNE3

Column: NIHMS1554664-supplement-Sup_DataSet_5.xlsx-GO_MDD-Unnamed_317
Caption: top of the list by performing an incremental enrichment analysis (Methods, see Supplementary Data 4–**5**)  Supplementary Data 5 Gene ontologies of brain disorder risk genes based on cMAGMA
Genes (6): BOK, CCNA2, CDA, MTCL2, RPUSD4, TATDN2

Column: NIHMS1554664-supplement-Sup_DataSet_5.xlsx-GO_MDD-Unnamed_318
Caption: top of the list by performing an incremental enrichment analysis (Methods, see Supplementary Data 4–**5**)  Supplementary Data 5 Gene ontologies of brain disorder risk genes based on cMAGMA
Genes (6): AKAP6, ATP5F1C, IGF2BP1, PIK3R1, XDH, ZNF354C

Column: NIHMS1554664-supplement-Sup_DataSet_5.xlsx-GO_MDD-Unnamed_319
Caption: top of the list by performing an incremental enrichment analysis (Methods, see Supplementary Data 4–**5**)  Supplementary Data 5 Gene ontologies of brain disorder risk genes based on cMAGMA
Genes (6): ADPGK, ATP6V1G3, CNOT11, ERN1, PAM, VDAC2

Column: NIHMS1554664-supplement-Sup_DataSet_5.xlsx-GO_MDD-Unnamed_320
Caption: top of the list by performing an incremental enrichment analysis (Methods, see Supplementary Data 4–**5**)  Supplementary Data 5 Gene ontologies of brain disorder risk genes based on cMAGMA
Genes (6): BTG2, CDA, DPY19L3, EGFR, FER, PRDX3

Column: NIHMS1554664-supplement-Sup_DataSet_5.xlsx-GO_MDD-Unnamed_321
Caption: top of the list by performing an incremental enrichment analysis (Methods, see Supplementary Data 4–**5**)  Supplementary Data 5 Gene ontologies of brain disorder risk genes based on cMAGMA
Genes (6): CALR, EPHA1, HK2, IGF2BP1, PDE3B, PMPCA

Column: NIHMS1554664-supplement-Sup_DataSet_5.xlsx-GO_MDD-Unnamed_322
Caption: top of the list by performing an incremental enrichment analysis (Methods, see Supplementary Data 4–**5**)  Supplementary Data 5 Gene ontologies of brain disorder risk genes based on cMAGMA
Genes (6): ADPGK, ALDH4A1, DOK2, ISCA2, NR4A2, NRXN1

Column: NIHMS1554664-supplement-Sup_DataSet_5.xlsx-GO_MDD-Unnamed_323
Caption: top of the list by performing an incremental enrichment analysis (Methods, see Supplementary Data 4–**5**)  Supplementary Data 5 Gene ontologies of brain disorder risk genes based on cMAGMA
Genes (6): BTG2, CACNA2D1, GPT2, RCC1, SACK1A, UROC1

Column: NIHMS1554664-supplement-Sup_DataSet_5.xlsx-GO_MDD-Unnamed_324
Caption: top of the list by performing an incremental enrichment analysis (Methods, see Supplementary Data 4–**5**)  Supplementary Data 5 Gene ontologies of brain disorder risk genes based on cMAGMA
Genes (6): CDKN2B, DFFA, HK2, IMPACT, NDUFB8, SYNE4

Column: NIHMS1554664-supplement-Sup_DataSet_5.xlsx-GO_MDD-Unnamed_325
Caption: top of the list by performing an incremental enrichment analysis (Methods, see Supplementary Data 4–**5**)  Supplementary Data 5 Gene ontologies of brain disorder risk genes based on cMAGMA
Genes (6): CDKN2A, GABPA, MRPS23, NUDT13, PDE9A, UROC1

Column: NIHMS1554664-supplement-Sup_DataSet_5.xlsx-GO_MDD-Unnamed_326
Caption: top of the list by performing an incremental enrichment analysis (Methods, see Supplementary Data 4–**5**)  Supplementary Data 5 Gene ontologies of brain disorder risk genes based on cMAGMA
Genes (6): DFFA, FTCD, IDH3A, KLF10, SHC3, TNRC18

Column: NIHMS1554664-supplement-Sup_DataSet_5.xlsx-GO_MDD-Unnamed_327
Caption: top of the list by performing an incremental enrichment analysis (Methods, see Supplementary Data 4–**5**)  Supplementary Data 5 Gene ontologies of brain disorder risk genes based on cMAGMA
Genes (6): ATP6V1C1, DEDD2, IST1, PDE9A, TCF7L2, TK2

Column: NIHMS1554664-supplement-Sup_DataSet_5.xlsx-GO_MDD-Unnamed_328
Caption: top of the list by performing an incremental enrichment analysis (Methods, see Supplementary Data 4–**5**)  Supplementary Data 5 Gene ontologies of brain disorder risk genes based on cMAGMA
Genes (6): ACSM1, FTCD, KPNA2, LARP1, PTPRJ, RPL8

Column: NIHMS1554664-supplement-Sup_DataSet_5.xlsx-GO_MDD-Unnamed_329
Caption: top of the list by performing an incremental enrichment analysis (Methods, see Supplementary Data 4–**5**)  Supplementary Data 5 Gene ontologies of brain disorder risk genes based on cMAGMA
Genes (6): CLPX, DEDD2, PAK1, PLCB1, RRAGA, TNFSF13

Column: NIHMS1554664-supplement-Sup_DataSet_5.xlsx-GO_MDD-Unnamed_330
Caption: top of the list by performing an incremental enrichment analysis (Methods, see Supplementary Data 4–**5**)  Supplementary Data 5 Gene ontologies of brain disorder risk genes based on cMAGMA
Genes (6): ADCY8, CYP3A4, MRPL16, MTA1, RPL26, RPS3

Column: NIHMS1554664-supplement-Sup_DataSet_5.xlsx-GO_MDD-Unnamed_331
Caption: top of the list by performing an incremental enrichment analysis (Methods, see Supplementary Data 4–**5**)  Supplementary Data 5 Gene ontologies of brain disorder risk genes based on cMAGMA
Genes (6): ACSF2, FEZ1, GHRL, NPIPA1, RPL29, RPL8

Column: NIHMS1554664-supplement-Sup_DataSet_5.xlsx-GO_MDD-Unnamed_332
Caption: top of the list by performing an incremental enrichment analysis (Methods, see Supplementary Data 4–**5**)  Supplementary Data 5 Gene ontologies of brain disorder risk genes based on cMAGMA
Genes (6): APPL1, MAGOH, MX2, TAOK2, TNFSF13, TRUB2

Column: NIHMS1554664-supplement-Sup_DataSet_5.xlsx-GO_MDD-Unnamed_333
Caption: top of the list by performing an incremental enrichment analysis (Methods, see Supplementary Data 4–**5**)  Supplementary Data 5 Gene ontologies of brain disorder risk genes based on cMAGMA
Genes (6): ACAA2, NCK1, PRKAA2, RPL26, THAP7, TIRAP

Column: NIHMS1554664-supplement-Sup_DataSet_5.xlsx-GO_MDD-Unnamed_334
Caption: top of the list by performing an incremental enrichment analysis (Methods, see Supplementary Data 4–**5**)  Supplementary Data 5 Gene ontologies of brain disorder risk genes based on cMAGMA
Genes (6): ADRA2A, HAAO, MRPL58, RPL29, USF1, XPOT

Column: NIHMS1554664-supplement-Sup_DataSet_5.xlsx-GO_MDD-Unnamed_335
Caption: top of the list by performing an incremental enrichment analysis (Methods, see Supplementary Data 4–**5**)  Supplementary Data 5 Gene ontologies of brain disorder risk genes based on cMAGMA
Genes (6): CD226, DMTN, ECI1, MAGOH, MAPKAPK2, NOC4L

Column: NIHMS1554664-supplement-Sup_DataSet_5.xlsx-GO_MDD-Unnamed_336
Caption: top of the list by performing an incremental enrichment analysis (Methods, see Supplementary Data 4–**5**)  Supplementary Data 5 Gene ontologies of brain disorder risk genes based on cMAGMA
Genes (6): BICD1, INTS5, PRKAA2, RPL9, SDHAF2, STC1

Column: NIHMS1554664-supplement-Sup_DataSet_5.xlsx-GO_MDD-Unnamed_337
Caption: top of the list by performing an incremental enrichment analysis (Methods, see Supplementary Data 4–**5**)  Supplementary Data 5 Gene ontologies of brain disorder risk genes based on cMAGMA
Genes (6): ADIPOR1, CPAP, DNASE1L3, FAF1, PDHB, PM20D1

Column: NIHMS1554664-supplement-Sup_DataSet_5.xlsx-GO_MDD-Unnamed_338
Caption: top of the list by performing an incremental enrichment analysis (Methods, see Supplementary Data 4–**5**)  Supplementary Data 5 Gene ontologies of brain disorder risk genes based on cMAGMA
Genes (6): CACUL1, DTYMK, HAAO, KPNA7, UBR1, ZC3H12A
